Paper: PMC9990457
Source: Rummagene, which extracts columns of genes from supplementary tables. Genes are given as human symbols even where the study used another organism, and not in the table's order.

Column: LSA-2022-01786.nxml--Cytokines
Caption: levels in the defibrotide group with the same cytokine cluster in the control group (**Table 2**)  Comparison of cytokines profile between defibrotide and control groupsIL-1bIL-1raIL-2IL-4IL-5IL-6IL-7IL-8IL-9IL-10IL-12 (p70)IL-13IL-15IL-17EotaxinFGF basicG-CSFGM-CSFIFNγIP-10MCP-1 (MCAF)MIP-1 aPDGF-bbMIP-1bRANTESTNFαVEGF
Genes (14): IL17A VEGFA IL9 CXCL10 IL1RN IL6 IL5 IL2 IL10 IL13 IL15 CCL5 IL7 IL4
